Paper: PMC10895648
Source: Rummagene, which extracts columns of genes from supplementary tables. Genes are given as human symbols even where the study used another organism, and not in the table's order.

Column: NIHMS1955190-supplement-1.pdf-2-Gene_name
Genes (31): ABCC4, ADAM17, ADAM9, AKAP11, ANLN, ASCC3, ATAD2, ATP2B1, ATP6AP1, ATP6V1A, BMS1, BUB1, C1GALT1C1, CALR, CANX, CERS6, CHD4, CKAP5, COPB2, DCTN1, DDOST, DDR2, DHX15, DHX29, DHX9, DIS3, DSP, EFTUD2, EIF3A, FLNB, FUCA2

Column: NIHMS1955190-supplement-1.pdf-3-GCN1
Genes (30): GEMIN5, GLG1, HMMR, HSPA13, HSPA9, ITGA1, ITGA5, ITGAV, JAK1, LAMB1, LAMC1, LRPPRC, LRRC8C, LTBP1, MAP3K6, MDC1, MET, MRE11, MTR, NCAPD2, NCAPG, NUDCD1, P4HA1, PDIA3, PFAS, PLA2G4A, POLR1A, POLR2A, PRPF8, RIF1

Column: NIHMS1955190-supplement-1.pdf-4-RPN1
Genes (8): RRBP1, RRP12, SEMA3E, THOC2, USP9X, UTP20, XPO1, XPR1
